Paper: PMC6699893
Gene lists read by software from the paper's tables and supplementary files (Rummagene). Names were converted to human gene symbols, whatever the organism studied; row order is not kept.

Column: v1.xml-Table_1-Genetic_disease_or_syndrome
Genes (45): GLB1 FOXC2 PKLR GATA2 FGFR3 CBL LAMB2 G6PD DHCR7 RASA1 MVK DMPK LBR ITGA9 MKKS SLC17A5 NEU1 ESCO2 PIK3CA GUSB SMPD1 LIPA ALPK3 GPI SHOC2 OFD1 FLVCR2 MAP2K2 SOX18 FIG4 IFT122 PIEZO1 FOXP3 HRAS CTSA MID1 GNPTAB GBA1 GATA5 PKHD1 GALNS FLT4 DYNC2H1 NEK1 SLC35D1
